Paper: PMC11187243
Gene lists read by software from the paper's tables and supplementary files (Rummagene). Names were converted to human gene symbols, whatever the organism studied; row order is not kept.

Column: fendo-15-1370019.nxml-Table_2-Gene_symbols
Genes (23): BACH2, C1QTNF6, CAPZB, ELK3, FOXP1, GLIS3, IRF3, MAPT, NFIA, NRGN, PCDH15, PDE10A, PDE8B, PLCH2, PLCL1, RASGRP1, SIVA1, STAB1, TBC1D5, THADA, TNFRSF13C, VAV3, ZSCAN31
